Paper: PMC11948061
Gene lists read by software from the paper's tables and supplementary files (Rummagene). Names were converted to human gene symbols, whatever the organism studied; row order is not kept.

Column: CAM4-14-e70789.nxml-TABLE_1-Abbreviation
Genes (14): CCL4, CXCL5, CCL5, CXCL8, CCL2, CXCL3, CXCL10, CCL15, CCL20, CXCL9, CXCL1, CX3CL1, CXCL2, CXCL12

Column: CAM4-14-e70789.nxml-TABLE_2-Ck
Genes (9): CCL4, CX3CL1, CCL2, CXCL10, CXCL12, CXCL1, CXCL2, CCL20, CCL15
